Source: Rummagene, which extracts columns of genes from supplementary tables. Genes are given as human symbols even where the study used another organism, and not in the table's order.

Genes (7): AXL MERTK TNF PROS1 TYRO3 SOCS3 GAS6
Column: MI2018-3241406.nxml--Gene
Caption: spanning primer sets and TaqMan Gene Expression Assays (Thermo Fisher) are listed in Tables **1**  SYBR Green primer sets used in QPCR experimentsCDH1MMP9VIMHIF1αZEB2SNAI1Snai1

Paper: PMC6081531
